Gene lists read by software from the paper's tables and supplementary files (Rummagene). Names were converted to human gene symbols, whatever the organism studied; row order is not kept.

Genes (7): OCIAD2, SIRT3, POLRMT, CPS1, TIMM17A, DGUOK, BAG5
Column: v1.xml-Table_1-Protein_Axis

Paper: PMC13701487
